Gene lists read by software from the paper's tables and supplementary files (Rummagene). Names were converted to human gene symbols, whatever the organism studied; row order is not kept.

Genes (9): CYP27B1, JAK1, L3MBTL3, TUBD1, TYMP, HSD17B4, TAOK2, NCOA1, CASP1
Column: mmc1.xlsx-Table_S2-TYK2

Genes (9): MMP8, PDE4A, HLA-A, POMC, PLCB3, LIMK2, NFKB1, GLB1, SLC15A3
Column: mmc1.xlsx-Table_S2-IL10

Genes (9): CCR4, PPIF, MAPK3, SYK, KCNK4, SIRT3, RORA, CHRNA9, VCAM1
Column: mmc1.xlsx-Table_S2-1L17A

Genes (9): TGFB1, STAT1, CATSPER1, PKIA, NPEPPS, SELE, SMARCA4, SH2B3, DDAH1
Column: mmc1.xlsx-Table_S2-P2RX7

Genes (9): RPS6KB1, ACE, LDLR, UGT3A1, IL12A, DNM2, HMGCS2, MYBPC3, CXCR4
Column: mmc1.xlsx-Table_S2-VDR

Genes (9): BCHE, CDK4, NR1H3, TXK, PHGDH, CCR5, STAT3, SRD5A1, IL12B
Column: mmc1.xlsx-Table_S2-IFNG

Genes (9): KCNJ10, SSTR5, CETP, SLC15A2, STAT5B, SHMT1, KIF11, THRA, SLC12A5
Column: mmc1.xlsx-Table_S2-ICAM1

Genes (9): ATF3, NCF4, ADORA3, PRDX5, HSPB1, SCNN1A, MERTK, MYC, JDP2
Column: mmc1.xlsx-Table_S2-IL1B

Genes (9): CAMK2G, PFKFB3, ERBB2, CSF2RB, MAPK1, GART, MET, F12, RPS6KA4
Column: mmc1.xlsx-Table_S2-NLRP3

Genes (9): TUBB, MALT1, CPT1B, PPP2CA, PDE4C, ESRRA, PLAU, NDUFS3, MMP9
Column: mmc1.xlsx-Table_S2-CNR1

Paper: PMC12268079
